Paper: PMC7419013
Gene lists read by software from the paper's tables and supplementary files (Rummagene). Names were converted to human gene symbols, whatever the organism studied; row order is not kept.

Column: pbio.3000799.s009.xls-Fig_6C-Unnamed_1
Caption: listed in Fig 1A. In (A–B) and (D–E), the numerical data is listed in **S1 Data**  The individual numerical values in Fig 2A and 2B, Fig 2D and 2E, Fig 3A and 3B, Fig 4E and 4F, Fig 5B–5D, Fig 6B–6D.(XLS)  Click here for additional data file
Genes (29): MYC, SOX2, CLOCK, POU5F1, SREBF2, OTX2, ATF4, EP300, ZNF675, SOX4, USF2, MAX, LHX2, SOX15, ELF3, GATA6, BHLHE40, TCF3, ISL1, EGR1, NR2E1, EPAS1, ELF1, EWSR1, NFYA, FOXO3, FOXH1, ZNF136, ZNF281

Column: pbio.3000799.s009.xls-Fig_6D-Unnamed_1
Genes (6): MAZ, CUX2, ISL1, EGR1, ETS1, E2F3
